Gene lists read by software from the paper's tables and supplementary files (Rummagene). Names were converted to human gene symbols, whatever the organism studied; row order is not kept.

Genes (732): POLG2, FAM3B, DCBLD2, MAP3K11, DBP, GLS, AGL, COLEC12, TMEM91, MDM4, EVPL, ARHGEF12, RHOBTB3, TRNAU1AP, FGD6, CD46, NFIC, SGMS2, NOTCH1, DUSP6, MACF1, HNRNPL, SLC19A2, SEMA4A, HELZ, SERTAD4, PRSS8, TAPT1, ATF3, LMO3, IER5L, C1orf116, GRAMD1A, CRYZ, WFDC2, MTURN, GGTLC1, SIX1, SELENOP, GADD45G, HAS3, TRAM1, SELENOW, RBM47, CSRNP2, SLC31A1, SYNE1, PON2, RIPK4, IRX2, MAL2, NR6A1, IPO7, H2BC5, ATF6, CD63, TOX3, TSPAN4, GTF2I, SIX4, WEE1, HNF1B, SLC22A23, CAPN8, RBBP6, IGFBP6, DDIT3, IER3, CCDC47, TNFSF15, COL8A1, SLC25A44, CTR9, CHD4, TSPAN13, EPS8, LRRC8A, BBC3, SOWAHC, BAZ1B, SFTPA2, LNX2, TMEM165, SNX30, EMP2, TUFT1, ACADS, DHX40, EXPH5, C1orf198, NPC2, ITGB6, INAVA, RASEF, ATP1B1, FAM13A, CDC42EP1, FBXO32, PTGS2, FMO5, SMARCA1, ITPKC, TMEM65, RRAD, SNTB1, RRAS2, S100A16, SLC34A2, GPC4, MYO1B, KCNN4, MYO1C, NEDD9, CDA, S100A13, INTS6, NCOA7, DLC1, SLC5A3, COL4A3, TRIP10, SPINK1, COPB1, CTSO, NET1, GOLM1, SEC24D, TRIB1, CASZ1, GEM, INPPL1, CBX4, HS3ST1, HDAC7, CDC42BPA, MYO9A, ZNF117, GSDMD, KIDINS220, STAU2, CYP1B1, TMEM92, SWAP70, SH3YL1, RBPMS, TMEM125, IFNGR2, LTBP3, C4BPA, MSLN, JUN, BCAM, CAPN12, TIMP3, MAGI1, APOD, GPD1L, EHF, CRYM, MAFG, NRP1, SLC1A7, PUM1, MSRB2, EGR1, TNXB, SLC60A1, EPS8L2, RAB17, LAPTM4B, ALPL, LPCAT1, PELI1, SRD5A3, PURA, PTPN13, HEXIM1, SPHK2, ATP1A1, SLC12A2, CHKA, TMEM63B, SOX4, NRGN, HIP1R, AQP1, PPP2R5E, SMIM22, KIF22, TOP1, COQ7, RTN4, PITX2, KRT10, CDC42EP4, LIFR, RAPGEF5, ITPRIPL2, IRX5, LGR4, BFAR, RPRD2, SLC27A3, DAGLB, LRRC8B, ADCY9, MKLN1, AUTS2, MET, ATP2A2, AHCYL1, LRRK2, ZNF281, GALNT10, P2RY6, H2BC21, MUC4, TFCP2L1, TEAD3, TMEM245, MUC21, ESYT2, DCUN1D3, TLE1, SPRY1, WWC3, PRSS23, PEBP4, FMNL2, IL1R1, HSBP1L1, LRG1, TSEN34, IRF2BP2, NFIX, P4HA2, SH3RF1, EGFL7, PPTC7, SLC44A4, COL27A1, DHTKD1, EGFR, CTSH, SLC25A29, CITED2, SCNN1B, CIT, SLC30A1, VPS13A, SCTR, MIDN, CEBPD, TSC22D1, EPHA2, AFDN, B3GNT7, LRATD2, CAPN2, GADD45A, UNC13B, ETV4, BAMBI, TMEM41B, USP53, NAV2, PIGR, PTK7, PTTG1IP, COL18A1, HLF, GOLPH3, HSD17B6, GTF3C4, RAI14, MT1E, CTBP2, SMURF2, TMEM87A, CYBRD1, PLXNA2, FARP1, ARID1A, AGPAT2, STARD10, KRT7, NFYA, MYC, PTPN12, CLDN3, MID1IP1, ATP9A, OCLN, UGCG, VEZF1, LDAF1, AFF4, GNAS, AK1, CD151, PLEKHH2, SIPA1L2, PHLDA2, PINK1, RND1, SEZ6L2, BCAT1, FOS, ASL, NPC1, HPGD, ELF3, COL1A1, TOR1AIP2, RSBN1L, RAMP1, SH2D4A, CLDN7, ZC3H11A, RHOB, CRACR2B, HSPA6, LGALS8, CEACAM6, MED13L, TNNC2, RUFY3, CTNNA1, FOSB, KLHDC8B, NR4A1, ST3GAL5, ZFP36L1, LPIN2, MRC2, SLC43A3, WIPF2, CYP4B1, TNFSF10, PEA15, POGZ, FNIP2, FAM120A, SLC39A8, ADGRF1, KSR1, SFTPA1, GLCCI1, EPDR1, LGSN, FN1, NAPSA, MAPKAPK2, TMBIM6, PRKCA, TXNDC11, DCAF12, ANKLE2, SPIN1, GSPT1, DNAJC21, IGSF3, SETD5, ZYG11B, PMEPA1, MTRFR, CERS2, MFHAS1, RANBP9, WASL, POLR2L, PLAT, SOX9, RDH10, IGFBP4, SERTAD2, ZDHHC9, MTHFR, ERBB3, HOPX, GPRC5C, HNMT, EGR3, WNK1, NUAK2, HSD17B4, HPN, EPAS1, SMIM14, EVA1A, C6orf132, CXCL2, SEC16A, UBE2H, CACNA2D2, TSPAN3, COL4A4, CDK2AP2, NEK7, BRD2, NEDD4L, AHDC1, SH3PXD2A, BKGD, SOCS2, PGGHG, NUFIP2, DGKD, TANC2, AP2A2, AHCYL2, ABCD3, QSOX1, TJP1, ORMDL3, KCNS3, SFTPB, ACAD8, FUCA1, ACVR1B, HES1, PRRG4, PON3, SULT1A1, PRR15L, HPCAL1, RCAN2, PPP1R10, CDKL2, CNNM4, KLF10, KLK11, C3, PIP5K1A, HS6ST2, ATP6V0A1, CD81, HOOK3, ARMC9, SDC4, ERF, PEBP1, MLPH, TMC4, PFKFB2, SCGB3A2, YPEL3, ICAM4, CISH, OSMR, SELENBP1, VSIG2, RNPC3, CD24, ERBB2, NEU1, ELK4, PDZK1IP1, EFNA1, TP53I11, NECTIN2, CFAP221, CTSE, KDM5B, NTN4, ABHD17C, SACK1A, LIMD1, ERRFI1, CLTC, SQLE, NUMA1, RNF145, SRF, OXR1, COQ8A, BAIAP2, DDI2, LIMCH1, RGL2, SPAG9, TMC5, SFT2D2, SPTBN1, RHPN1, MMP7, SMIM1, EPM2AIP1, CAMK1D, WWC1, RASSF7, ADGRF5, MAPK10, LLGL2, PXDC1, NINJ2, SORBS2, ABHD5, KCNK5, AGR3, TCIM, KITLG, TNS1, PARD6B, LDLR, UBTD1, KIAA0319L, PPP2R5A, TJP3, AQP3, CGN, SCUBE2, TMEM37, MGLL, MUC1, GRB7, IL6R, WSB1, FLVCR1, SUSD4, DSEL, YAP1, TMPRSS2, SDR16C5, PPP4R1, ZNF24, PLD3, SPAG1, PIK3C2A, ARHGAP1, PER2, CLOCK, NKX2-1, AKAP1, DTX4, VASN, ERBIN, LGMN, TFPI2, PHYH, TMEM248, PARM1, TCEA3, APLP2, LIPH, HIP1, DDAH1, PTK2, DENND2B, ARFGEF3, MFSD2A, PDS5A, CLPTM1L, F3, LRP10, ZNF493, SLC4A2, RCAN1, ID4, H2BC15, C1orf21, SHROOM3, COPA, TACSTD2, ARHGAP5, ANKRD50, SFTA2, TNNI3, MAFK, ABCA3, CXCL14, MPP7, ALDH2, HOXD1, LAMB2, MGRN1, GPRC5A, HDAC5, NCOA2, LIMA1, CCN1, BCL6, CEACAM1, CELF1, SGSM2, RNF213, FAM184A, OSGIN2, H2AC6, DHX9, PPP2CB, SESTD1, TUBB2A, C16orf89, PLXNA3, DEPP1, STXBP1, CD82, GPR160, DHX15, DENND1B, ZBTB18, MVP, PLPP3, CKB, MALL, SH3BGRL2, MPZL2, SERPINH1, EPB41L5, SUSD2, IFT57, DRAM1, HMGCS1, ACSL5, ASXL1, MED26, SYVN1, OAT, DGAT1, WDFY3, SLC25A33, RIMKLB, BRWD1, MKNK2, KRT18, LPP, NHSL1, NPEPPS, CRABP2, BMPR2, SPRING1, BPTF, ATOH8, YIPF6, MAGI3, PDP1, FNBP1L, AHR, CAMK2D, FADS3, CXCL17, RHOBTB2, TNFRSF10B, SLC35E1, PIGA, ITGA3, MED13, SLC25A25, RAB11FIP1, VMP1, NDRG1, ICAM1, HNRNPU, KANSL1, PLA2G10, MIMS2, CREB3L2, SEC31A, PTPRM, ARSD, MAFF, PPP1R13B, FLRT3, IL6ST, RUNX1, FAM20A, SCAF4, CCN2, INSR, FOLR1, SLC38A10, SLC40A1, CLDN4, VEGFA, DPP4, RHBDF1, PTP4A1, SLC22A31, SLC41A1, LMO7, SVIP, STAT6, KIF1B, ZNF503, RGS16, CLIC6, MRNIP, FOXA1, TNNT1, NUP58, TFPI, PRKAB1, MLXIP, RNASE1, IRX3, TENT5A, SVIL, LMNA, NFKBIZ, RAB34, PLEC, RETREG2, PLK2, THOC2, PBX2, KLF5, LRIG3, RBMS2, SNX18, MLLT6, STEAP4, SLC26A9, ALOX15B, KDM2A, RAPH1, ITPR3, CDS1, ITPR2, ZBTB10, CYB5A, STAT3, RRAS, GJB1, ATP11A, RASD1, CPM, S100A14, MYO6, MBIP, MS4A15, ESAM
Column: ADVS-12-2406624-s002.xlsx-Table_S2-Unnamed_29

Genes (2377): BCAP31, RING1, NDUFC1, MECOM, TINAGL1, PLXNA3, HEBP2, CSTB, EHMT2, EBPL, EVPL, CPD, LMAN2, AFG3L2, LUC7L3, TMEM9, UTP4, ALDOA, MDK, CYC1, ITGAV, RAB40C, RER1, HPGD, CRLS1, GSTA1, SPCS2, NR2F6, LRRC41, NCKAP1, CLSTN1, BBC3, FOXA2, POGK, TNS4, USP53, AMN, RUFY3, HAX1, DHX29, NDUFA10, SCRN1, CCDC137, SELENON, DCTD, MIX23, DNAJA3, ECPAS, PTPRK, NSF, FHL2, KLK11, PPP5C, SMUG1, PDP1, FAM89A, LAPTM4B, SDC1, ACVR1B, GALNT3, USP39, LLGL2, TRAFD1, ATXN7L3B, WDR43, SPPL2B, CXCL17, FAM222B, TAX1BP3, ARHGAP1, TBC1D7, ME1, MRPL12, DHX9, ADGRV1, CHP1, HBEGF, SCGB3A1, C14orf119, PERP, BCR, TCF20, DVL3, ARHGAP21, CCT7, ITGA6, DPYSL3, CAVIN1, CANX, TMEM184B, NARS1, FBXO22, NUMA1, TPCN1, ELAPOR1, GALNT5, SRPK1, TLE1, FAM3A, MMP14, NME4, SMARCD2, ATP2A2, GALNT6, MAP1B, URI1, GTF2A2, GALNT4, PRDX2, CLTB, MYO1C, LRRC1, NOLC1, SMIM15, MIMS2, EIF2S2, UCHL3, EIPR1, GJB3, DDB1, PPIE, CTNND1, IRF6, SDR39U1, TARBP1, SKA2, TMCO1, SMC4, MGLL, ID1, NSUN2, C1QBP, ASAP2, FRMD6, IL1R1, MRPL32, MLEC, CUL5, TMTC2, NEDD9, SRSF8, FERMT1, GSN, EDN1, METTL26, ANKRD10, BICDL2, PSMC2, MAP7, EBP, PTRHD1, NCOA7, TMEM14B, HSD17B12, SRPRB, DMAC2, SLC20A2, POLD2, GEM, NBDY, DUSP23, CRYZ, PTPN13, SEPTIN8, FST, NAB2, STK39, CNP, GTF2H3, STRAP, PSMD14, MTURN, ENY2, CASP6, ARRDC1, ACAT2, IRX2, INF2, ERP29, DYNC2I2, KRT5, DUSP14, PTS, SPECC1L, NDUFA2, CFAP68, TM7SF3, PPA1, ATP5MK, FBXO3, VEGFB, ERG28, CDKN2A, GNPNAT1, G6PD, AQP5, MGST2, ADIRF, PSMD7, LGALS3, MED19, CAPN2, TNC, SLC52A2, TCIM, COPA, PIK3R3, REXO2, ZNF710, DYNLRB1, ATRAID, CCDC25, TNFRSF10B, ARCN1, MAGI1, DDRGK1, ILF2, ACO1, APOOL, PAK4, TMEM9B, TC2N, ANXA1, EMC10, DHX40, NDUFA3, KRT10, TRAPPC3, SYPL1, POP4, MTX1, TMEM63B, VMP1, IGF2BP3, C15orf61, TMEM265, SERTAD2, RABL6, SERPINB5, DSG3, CDH3, CTNNBIP1, DST, COX17, MYC, IQANK1, ITFG1, H2AX, EBAG9, PDIA6, RDH10, RTL8A, RPP21, RAD50, DBNDD2, PABPN1, OAT, HOXB2, TLCD3A, LEPR, HSBP1L1, CUEDC1, PDLIM4, CCDC6, NIFK, RASD1, VPS37A, DYNLT1, CCN1, PGM1, RARS1, DUSP6, F2RL1, MFSD2A, PLAAT3, HSPA1B, NIPSNAP1, CITED2, MAFG, PRXL2A, CTNNAL1, HDGF, ECI1, PSMA2, STXBP1, SNRPD1, CTSH, AKR1C2, CD151, ITGB5, C4BPA, MRPL17, ABLIM1, BEX3, CBX4, TMEM259, TCEAL4, BANF1, RRP15, FOXJ3, KLF4, RALGAPA2, DHFR, TBCD, MRPS35, YWHAE, IFT172, RUSF1, SPRING1, FSCN1, RBMS2, IDH1, KCTD1, G6PC3, IFT57, TUFT1, CHKA, MEST, ATAD1, SMIM7, RUSC1, FUCA2, TECR, NDUFA6, PIAS3, TNFAIP1, NKX2-1, EPRS1, RASEF, GPRC5C, ALAS1, PRRC2B, SLC25A1, MDH1, SNX30, GAN, COPZ1, CLIC6, LEPROT, NDUFB1, METRN, UBE2V2, LMAN1, NOP16, EFNA5, RRAD, ACVR1, PLCXD2, NDUFB5, EEF1E1, SCIN, ST6GALNAC1, LSM12, PPP1R15A, GPX2, INO80C, NHP2, PURA, TAF9, ENC1, ERH, RPRD2, IRX3, SMC6, TCEAL8, TAX1BP1, CCT8, DLG3, HSPE1, ARHGAP5, EPS8L2, NPEPPS, LDHB, RAB6B, ASCC2, RCN2, CX3CL1, KRT6B, YBX3, ODC1, CYB561, ARL1, ATP5MC1, UQCR11, ENDOD1, SHMT2, VEZF1, MED15, PSMD4, ANXA3, SNX4, CERS2, RDH13, SRP54, ATP2C1, NDUFAF8, COL8A1, MFSD6, TSKU, MPRIP, RBBP8, GFPT1, AFDN, GLRX3, VDAC2, ATG101, HS6ST1, MRPL18, EIF5A, TATDN1, JUP, SCP2, RAB10, PRXL2B, FOXK2, ZC3H14, ENOPH1, GPR160, EIF2B2, NFIB, SEPTIN10, SNX12, ABHD11, IVD, PTP4A3, ZBTB7C, ARL5B, RHEB, FZD5, TRIP6, BCAT2, CHID1, ASPH, GOLPH3, COPS6, YRDC, LAMTOR5, PDIA5, SLC2A1, GNA11, CCND1, IPO7, PLEC, IARS1, NTS, EGFR, FUBP3, SSNA1, SERTAD1, B4GALNT3, PEPD, LRP5, HDHD5, TRIP10, PSMA3, DAZAP1, DYNC1LI2, PCBD1, FAM135A, CAST, BTG3, TACSTD2, CREB3, HS3ST1, MCM7, EIF1AX, TCEA3, ZDHHC9, TMEM101, KHSRP, RRAS2, CD55, UQCRC1, LTBR, RAD23B, ZDHHC16, SLC6A8, THYN1, RAI1, PIP4K2C, PLRG1, TMEM14A, PIK3R2, GOLGA3, SLC1A5, SNRNP25, DNTTIP1, HOMER1, SUMF2, FOXA1, DDR1, ZNF664, ARL4D, KCMF1, CLDN4, FBRSL1, SCOC, RAN, ACACA, CDC42EP4, MAGED1, NDUFAB1, MRPS14, SMPD4, CCDC142, XPOT, ANAPC13, WSB2, COBLL1, RIMKLA, PGM2L1, SERTAD4, NDUFS8, PRKCI, KCNS3, ZNF532, LSM4, SMG7, SUMO4, H2AJ, GLTP, KDELR1, ABO, AKAP1, NPTN, C1orf122, JPT2, B3GNT5, SREBF2, NR2F2, KDSR, PDCD10, ENAH, CFAP251, DPP3, FBXW4, LAD1, SLK, GTF2E2, ADM, CSNK1E, CRYAB, GOLM1, SBDS, UQCRQ, ZNF706, C11orf96, SULT1C2, TMEM134, PAM, NOB1, HSD17B4, RTCB, POLR2F, MPST, TSPAN6, SDF2L1, AFMID, NELFCD, CYP2S1, SCCPDH, PPIL1, CITED4, PSMD1, ECHDC2, DDX39B, IFT43, TRIM47, NDUFB10, TIMM23, SERINC2, CPLANE1, ARFIP2, FAAP20, C2CD4A, BNIP3, TMBIM1, ABCC6, SUPT16H, KRT14, TM9SF3, NDUFC2, SELENOH, FIS1, PPP1R14B, FDPS, PHLDA2, ITPRID2, CENPX, SF3B5, SYNGR2, TRIM29, CD109, CYP2B6, NEU1, BLMH, UBE2H, SH3YL1, DVL1, ACTR10, RIT1, AK6, USP5, UBAP2, UBXN6, GCLM, NAPG, DGUOK, YTHDF2, TBL2, BCL7A, AK2, MRPS23, SSR4, U2SURP, RPF1, MRPL24, NUCB2, SLC6A14, MRPL14, SH3PXD2A, KDELR3, PLK2, MAGED2, CACYBP, TRIB1, TST, SNRPD3, CEBPD, MRPL15, TMEM165, TPD52L1, GOT2, CIAO2B, TOR1AIP2, PAFAH1B3, CXADR, CORO2A, USP22, REEP5, SLC11A2, HIP1R, GSR, GPR107, COX6B1, MYO1D, GTF2H5, ZDHHC3, FKBP3, CADM1, PPP2R2A, LAMTOR2, CHPF, LUC7L, SPINT1, ERO1A, MAGEF1, SEMA4B, RDX, REEP3, BOLA3, MRPS18B, LTBP3, NGRN, ATP11A, CKAP4, SGMS2, ECH1, TMEM18, CRACR2B, YTHDF1, PSMA5, DCAF6, ICMT, AAGAB, ATP1B1, CBX3, H1-2, MRPL50, GID8, NTRK2, PARL, SOD1, DHRS1, BEX2, CHMP1A, OSBPL9, HNRNPDL, RSRC1, SLC48A1, NDUFA13, HINT1, KLHL42, ACBD3, NDUFA5, ZNF511, PKP4, XPR1, SUCO, ABHD4, FXR1, NPLOC4, AP3D1, GPC4, NFE2L1, FADS2, GALE, ZFYVE21, CILK1, FKBP4, BAG1, NDUFA11, SPSB1, KIF3B, LRATD2, HYOU1, TRIOBP, LGALSL, SFN, GULP1, TRIO, SETD5, PRPSAP1, SLC39A14, RETSAT, NR4A1, EFTUD2, THAP4, KLHDC10, FDFT1, TOMM20, COMT, DUSP7, JAG1, CES2, TOM1L2, FBXO21, CCT4, APH1A, SLC50A1, PDIA4, MRPL48, MPP7, EPS8, ELOVL1, MIA3, LRRC8A, CACFD1, TMEM62, DENND2B, UCHL1, ZMPSTE24, PPL, B3GNT3, SUN1, CHI3L1, TNS1, ZNF428, RCN1, ADH7, CDC42BPA, ADI1, ATP5MC3, CLDN1, YWHAQ, MLF1, SELENBP1, RNF187, TMC4, MARVELD2, COX16, DHCR7, SCGB3A2, TMEM141, ANK3, EXT1, GPD2, PAIP1, VKORC1L1, XRCC6, S100A13, BCCIP, WRNIP1, PREPL, TEAD1, MET, ELOF1, COA6, COPB2, CACNB3, CYSTM1, JAG2, SEMA4C, GPX4, SCFD1, ADGRF5, HK1, SHTN1, TSR3, SH3BGRL2, TMEM183A, SIX1, ACSL5, CLTC, BTBD2, SCAMP1, ICA1, IPO5, S100A16, TENT5A, TIMM17B, RPRD1A, TBL1XR1, SLC39A4, MARCHF5, TMEM106C, MICU1, B4GALT4, SLC39A1, FAT1, PPCS, TARS1, SELENOW, C12orf75, COXFA4L2, VAPB, MAFK, NUDT16L1, PTMS, RBCK1, RAB13, POLR2H, TMED7, RAB40B, DHX15, SUMO1, DYNLL2, MRPS24, PPP2R5A, TMEM87B, SHARPIN, DRG1, TWF1, LDHA, ANXA4, F11R, EXOSC4, DIP2B, GLO1, COX6A1, PKP1, RNASE1, EBNA1BP2, NMT1, VPS35, CHMP4C, IMPA2, CLDN7, MCM4, NOL7, TMEM87A, ACOX1, MYO1B, CLU, NCBP2, FN3KRP, NAE1, CDC50B, EIF5B, DNAJB2, NBPF14, LIPH, LETMD1, APEX1, CSNK2A1, BTF3L4, HMGCR, ALAD, DYNC1I2, DEPP1, PEX13, NDUFB9, PIGA, OVOL1, KRT6A, MAFF, MAPK13, EPCAM, DHRS7B, VEZT, KMT5A, FLNB, EFEMP1, BAIAP2L1, PHPT1, MRPL13, TUG1, MMP24OS, HSPBP1, PARD3, CCT3, PLXNA1, SOX2, MCCC1, DCAF13, TJP2, LAPTM4A, SOCS2, CDK2AP1, POLR2J, GDA, MFGE8, TPM1, SLC67A1, AHCY, VPS72, IGSF3, ETV5, PGAP6, SEMA3B, MRPS26, ASS1, TMEM45B, SPATS2L, RBBP7, PTGFRN, CAPRIN1, PLP2, NUDC, YAP1, MARVELD3, SCNN1B, CLTA, ATP6V1E1, LRIG1, RPH3AL, FAF1, LRIG3, ID3, PGAM5, STING1, DBI, GRB7, BROX, RAB18, SUDS3, BLZF1, TRAF4, HECTD1, ARHGAP35, BPNT2, SCYL1, DPM3, OSMR, CNN3, PRMT5, SSRP1, GET1, SELENOI, RAB1A, ISOC1, NT5C, MRPL52, ZNF503, SLC7A8, STOML2, MPZL1, MLPH, EMP1, SP1, HDGFL2, COL18A1, FAM114A1, DLG5, DCTN2, CCNC, GCNT2, TIMM17A, SLC35A3, LSM7, UTP18, HSF1, ADAM15, ATXN10, SIVA1, PEBP1, MRPS34, MPZL2, KDM1A, UBE2Q1, PQBP1, ARF3, PACSIN3, ETFB, SLC37A4, NDUFA12, PHLDA3, SELENOS, SLC35B2, UROD, KARS1, FAM20A, ERI3, KDELR2, NTN4, SRP9, CAV2, KLF10, MID1, RAB11A, CAND1, ATIC, FNDC3B, BLVRB, DUOX1, PRDX1, WWC1, GADD45A, ACBD6, CMAS, KCNK1, PTPN23, PSMG3, BAG3, IER3IP1, GMPS, TMEM116, TBCA, TMX1, SERPINB6, RANBP1, FAM13A, EDF1, PSMD3, MTCH1, ARFGAP3, ACADM, SERBP1, OCLN, WHR1, MAST4, LCOR, AHNAK2, UNC13B, PYM1, MTA1, ANKRD40, ASRGL1, CHMP3, HSD17B10, HID1, DAP, CEACAM1, ACADVL, CCT6A, GALNT2, METTL5, SMAGP, VEGFA, CARM1, CLDN3, KITLG, CAMTA1, ISCA2, RASSF7, MRPL55, SLC39A11, SLC16A9, NEBL, TAF6, DSG2, GNG5, PXDN, MRPL9, AHR, KRT16, PRRG4, ERGIC3, PRPF19, UBL4A, NUDT16, CLDN12, RND3, SQLE, EPHA2, ATP5MJ, PPP2R5E, WDR83OS, LYPLA1, DAAM1, ROMO1, FARP2, RRAS, NDFIP2, ESRP2, BCL10, GMDS, CORO1B, MRPL58, IPO9, CHCHD1, RABIF, MAGI3, GNG12, PNO1, SHC1, EPB41L1, CKAP5, CYCS, DCXR, DYNLT3, ZNF593, CEP170B, NME3, FXYD3, MDH2, LAMC2, TMED10, SCD, STX6, MUC4, CXCL2, PLLP, GNPAT, MMP7, PARD6B, MKKS, ALDH1A1, SPRY4, PIN4, RAB3GAP2, INAVA, FNBP1L, MRPS16, KRTCAP3, EIF4H, MXRA7, RPA3, C1orf116, EFHC1, GUCD1, GPBP1L1, FOXQ1, FAM3C, ZNF774, SECISBP2L, STAU1, PNPLA2, TNFRSF12A, PRMT1, LIFR, FAM91A1, GGCT, PLEKHB1, COX6C, RGS16, MYL6B, MRPS10, UTP11, GTF3C6, SDCBP2, SEC24C, HSD17B7, FASN, DHX33, ERLIN2, DNAJC19, WNT2B, C19orf33, IFT25, DERA, TTC22, FBXO32, TOMM40, DAP3, CYB5A, RRAGA, DPP4, HMGN1, NAXE, CDK4, ZNF703, SOCS7, CISD1, HYAL2, TARDBP, VGLL4, APOL1, ATPAF1, MRPL37, GRHL1, A4GALT, SCNN1A, MRPL10, SUMO2, NDUFV1, COQ4, CIT, SORT1, DENR, LAMA5, CEP20, AK4, TMEM181, PPP1R37, MALSU1, AP1M2, NHSL3, DDX42, FLAD1, ST3GAL5, TMEM69, TRAPPC2L, TMED9, NENF, ZNF326, MED10, LAMC1, HGS, NDST1, SNX24, PPIC, ARHGAP23, SREK1, OLA1, NCSTN, SCAND1, GDF15, HSPA6, EFNB1, PDXDC1, UBAP2L, BZW2, SRSF1, YES1, SVIL, GTF3C2, ZCRB1, ST13, PGRMC2, NECTIN1, MAPK6, SCPEP1, SLC39A6, DSP, SLC12A2, EMC2, CSRP2, TMEM129, EIF2S1, COL27A1, DDT, GBP6, NF1, JMJD8, SMYD2, TMEM115, GPC1, ALDH18A1, TP63, NUCLEOLIN, H1-10, SDHC, KLHDC2, NCOR2, CDKN1C, CCDC47, CFAP20, POMP, NCBP2AS2, HDAC1, TCEA1, C16orf89, RCC1L, GPD1L, NEO1, LAMA3, ATP5IF1, BSG, EIF4A2, CA12, ENSA, NFIA, MRPL49, MRPS7, DHX30, GAR1, PAICS, CASK, SGK1, SLC44A1, PCGF2, MARCKSL1, SLIRP, CHCHD3, AP1S1, PPP2CB, TNFSF15, PSMC5, TCF7L2, ATXN2, CSE1L, EIF2AK1, IP6K2, RAB4A, ARPC5L, ADH5, SLC30A1, GOLGB1, LSM14B, SEZ6L2, COX11, PFDN2, BAMBI, MRFAP1, NAA20, CD9, SHROOM3, PLOD2, BTBD6, SNRPG, TMEM208, DCBLD2, METAP1, AP2M1, ADSS2, ROCK2, NREP, TXNL1, GAS2L1, PTPN3, PRPSAP2, SLC22A23, ZHX1, BRIX1, DUS1L, QSOX1, DLG1, CTDSPL, PCYOX1, CMBL, LRBA, PCGF3, RFK, PIGS, CELSR1, STRBP, SLC22A31, COA4, EFNA1, VWA5A, RNF181, CLPTM1L, WWC3, GTF2IRD1, CNPY2, AHCYL1, TMED2, GCLC, BAD, MTLN, FGD6, TUBA1C, TSPAN13, EMP2, FOS, AGRN, SNRPF, CCP110, ZNHIT1, ATP13A2, SLC20A1, GADD45GIP1, TNPO2, RHBDF1, HDLBP, GGCX, PDHA1, DCAF12, MLF2, WDR5, PSMB1, CAPN1, MYO10, GART, DPM2, CNOT12, IGSF8, AK1, TMEM167A, NDUFS4, SIAE, TSTD1, KIAA1671, DCTN1, DMAC1, EIF6, TMEM245, DOK4, TNFSF10, LAMB3, TMEM219, FBXW5, SF3B4, PYCR2, KDM5B, SLC7A11, ARG2, PUF60, YKT6, MRPS25, EIF3B, CKS1B, MTCH2, TFG, ALDH3A2, CCT5, MAP3K13, KIF21A, PTK7, PTGS2, LPCAT4, NDUFB4, BCL2L1, LARP4, KIAA1191, SLC25A5, DUSP8, NELFA, SLC3A2, NT5C3B, EI24, PRRC1, ATMIN, C1orf198, PRDX5, GIPC1, FIBP, PSMB5, TFCP2L1, GABRA5, UGCG, HOOK1, CHMP4B, CDCP1, PTGR1, CXCL1, GALNT7, SRGAP1, PFKP, ADGRF1, HACD2, STEAP4, CREBZF, CREB3L1, ARHGAP32, MICAL2, TIMM9, GUK1, SREBF1, PIH1D1, PTPMT1, CETN2, CDS1, VPS28, MRPL4, KIF13A, NDUFS2, HMGCS1, ALG12, TM2D1, TIMCC, IER3, TRAPPC12, TSEN15, SMARCE1, YIPF6, ZDHHC4, FLOT1, DDX54, NELFB, UBE2L5, THOC3, RNH1, ANAPC5, TPGS2, TRIM27, FCHO2, FOSL1, BMP7, MRPL41, UBE2M, CASP7, MICOS10, PITPNB, ARFGEF3, KRT17, STARD10, DNAJC3, ATP5F1B, MNAT1, IARS2, UBA1, NEDD8, PPP1R13L, SSBP2, HDAC2, TSC22D1, AKT1, AKIP1, TRIAP1, RNF126, POR, AUP1, MEAF6, NET1, COPS7A, TANC1, MAP4K5, FURIN, DAD1, RALA, PSMD11, PDLIM5, GOLGA2, SLC12A7, SMPDL3B, ATP5ME, NDUFB3, UBA2, SOWAHC, CDC42BPB, WDR45B, EWSR1, PSMC3, ARHGAP27, AHCYL2, KCTD3, CAMK2D, PIM3, ERBB2, MYO5B, GTF3C5, ACTN4, U2AF2, CTTN, TRUB2, KEAP1, SLC35A2, NTPCR, CASZ1, CALML3, NIBAN2, FAM120AOS, PGD, MED27, PTK2, TANC2, GADD45G, DHCR24, LMO7, TIMMDC1, TMEM179B, RNPEP, SERPINH1, TMED4, VAMP8, NUP133, C1S, ACP1, PPP2R3A, PHB2, KHDRBS3, COASY, ADIPOR1, NDRG1, TTLL12, TMEM125, SNAPIN, IGFBP3, MRPS21, RBFOX2, CP, EPHB4, NIPSNAP2, CDC42EP1, MFN1, NIP7, PSMB7, TSFM, TMEM68, REPIN1, NFIX, SEM1, DKC1, NQO1, SSBP1, ODR4, ZNF639, PIP5K1A, NECTIN4, PDZK1IP1, PPA2, AIDA, FZD6, COX8A, TMEM256, PSMB4, CBX1, TTC39A, SMARCA4, MAGEA4, PIP4K2B, NRIP1, PSMD10, EGR1, TMUB1, ADAM9, GORASP2, AZGP1, CFAP298, MORN2, AAMP, SLC39A9, NANS, NUDT5, TUBB, BCL2L13, COX7B, BMS1, CD24, RTL8C, ALCAM, SLC25A39, ACTL6A, SS18, TMEM94, SNRNP70, PRELID3B, MRPL43, SRP19, GLRX5, CDK16, GCNT3, MVP, ATP5PB, MYH14, PLS3, EPHX1, ANAPC11, LDLR, SACK1H, ZFHX3, TEAD3, NDUFS5, MYO5C, ZMYM3, SDHA, CAV1, PRKRA, GCN1, EGR2, KIAA1217, GTF2I, TPBG, DSC3, RBM47, CLDN10, PIR, P3H2, CCL20, INSR, TMEM41B, PTOV1, ADGRG1, C1R, LZTS2, FAM168B, POLR2C, TJP1, PLAAT4, ITGB4, PPP2R1A, MCCC2, FAM174A, DLD, TRAK1, ADK, C1orf21, FNIP2, COPS5, CA9, TMED3, LONP1, ITGB6, C8orf82, TOMM70, SPIN1, CENPB, TPI1, FASTK, NEDD4L, SRRM2, TCF3, GRAMD2B, PRDX4, PLAT, JUN, MPG, GFUS, ZZEF1, PPM1G, NT5DC2, ICAM1, TMEM263, BCAM, COPRS, TMEM63A, H1-0, COPG1, TMEM41A, TNFRSF21, WBP1, CANT1, PPP4R1, TM4SF1, GRHPR, TES, TUBB4B, CFAP36, SPAST, RUVBL1, MRPL20, ATP5PF, POLR3K, PSMD8, SORBS2, YIF1A, GSTA4, MRPS12, AUTS2, PTPRF, BAG6, NOL11, HILPDA, COX14, MRPS27, ZNF117, RPN1, CLOCK, C1GALT1, NDUFS6, FAM162A, YIPF2, BACE2, PNN, TUBB2A, LSR, SLC25A23, PAK1IP1, PFN2, SRI, PHF8, STMP1, DNAJA4, MPC2, PSMB3, EPAS1, UQCRH, GPATCH4, BSCL2, AOPEP, FZD7, ESRP1, CCNL2, HTATIP2, PROS1, LRPPRC, EIF2B5, PLS1, TIMM13, ACSS2, GSE1, ALDH3A1, C2CD3, SOX4, COPS2, TRAP1, AKR1C3, RAB3IP, LIMCH1, ANKRD36C, MACC1, CDK2AP2, HOOK2, B4GALT2, TFPI, ARHGAP12, TSPAN17, STIP1, ITGA3, ATP8B1, NHERF1, KLF5, ITPA, AIMP1, RUNX1, COX7A2L, PYGB, MGST1, RTRAF, SACK1A, ANAPC15, RAI14, VDAC3, PBX1, PHF5A, SDR16C5, UFD1, KRT15, PMAIP1, FADS1, FAM20B, WWTR1, PARVA, TOP1, LMO4, MRPL51, SLC19A2, ITPR3, DAG1, MT1X, JPT1, AQP4, ZC3H12A, ANKRD65, PLEKHA5, HNRNPAB, NOTCH3, RAB1B, S100A2, ZC3H7B, TMEM106B, DOCK9, ESYT2, C8orf33, PSMC4, ERRFI1, MYDGF, FOXK1, CYB5R3, PLXNA2, RBIS, SH3BP4, UAP1, SRD5A3, FEM1C, PARP9, CFDP1, UQCR10, ACAD8, TMPRSS2, COX7A2, VCL, SNU13, ATP5PD, NDUFA1, GGPS1, UBFD1, POLR2I, NRGN, TMEM184A, PRDX6, PHLDB2, WDR13, RNF7, DHRS3, PSMA4, CBR1, LTAP1, ABCC3, MYOF, NUCKS1, NDUFV2, SMS, DDX1, TIMM50, EIF2B1, SCARB2, TXNDC17, SLC35B1, F3, ARF5, LRRC4, RYK, TRIM2, DDAH1, SLC25A4, SFTPD, SOX9, ZMYND8, SLC37A3, RAPGEF5, TP53I11, PATJ, SNRPE, TXN2, HK2, OBSL1, SURF6, LRRC42, VPS45, PRKAB1, VARS1, YWHAH, PDCD5, PSMC1, PTPA, MRPL47, RND1, PSD3, PMM1, YIPF3, MRPL33, INPPL1, MTX2, STRN4, PDAP1, PARM1, SMAD3, MAOA, CENATAC, AVL9, PLPP2, PRSS22, NAV1, SLC39A8, SRSF9, RHPN2, LGR4, SLC41A3, CBY1, NTHL1, TMEM54, PRSS8, IGFBP4, PRPF6, UBE3C, AARS1, MPLKIP, MRPS15, DGCR2, WASL, PFDN1, IGF1R, NIT2, PLEKHA1, SEC61G, IGFBP2, SCRIB, TGFA, VAPA, SPTSSA, UGDH, PSME3, MCTS1, UPK1B, EFNB2, NDUFB7, PA2G4, MIEN1, CISD3, TFAP2C, RHOU, MRPL40, LRRC59, CD2AP, LAMP3, PPP1R1B, CDC42EP3, NONO, SPRY2, TRMT112, FARP1, STK3, MALL, SEC13, MSMO1, DLC1, DENND1B, CDC50A, KRR1, STUB1, ARF4, RCC1, HRAS, TOMM22, XBP1, CHTOP, FKBP9, NAV2, TMEM238, RHOBTB3, KDM4A, SAP18, ACAT1, ECHS1, SVBP, MTA3, CEBPG, CARS1, SIPA1L2, EIF4EBP1, DMKN, PRSS23, RBPMS, STAMBP, RBM8A, RRM1, LMO3, PLAU, TMEM205, ATP5F1C, RNF11, COL17A1, TMX2, CNOT11, CLPTM1, DAPL1, CUX1, SRSF6, VPS25, TAF2, CPSF1, UPF1, ABCC1, APP, EIF4G1, MED8, RHOB, B3GNT7, KGD4, VCP, LIMA1, CLUH, SLC25A25, YY1AP1, OCIAD2, SLC35F5, ST14, UQCC5, CTNNA1, MORF4L2, MEA1, HMGA1, AP2B1, DNAJC21, TXNRD1, RANGAP1, HIGD1A, POLR2E, CIB1, RIPK4, SFXN1, DNPH1, BLVRA, AKR1B10, PLXNB2, TMEM50B, GOT1, STT3A, SLC43A3, SPRED1, PML, AKR7A2, BAIAP2, DDX23, RBX1, H2BC5, WEE1, LSM5, ENO2, CTBP2, ABCC5, TMEM14C, TRIM28, SRP68, GPC3, STK24, POLR2K, MAL2, METAP2, ENTREP3, MEX3D, KLHDC7A, PDLIM1, TMEM258, SNF8, ARHGEF12, NPM3, NFIC, GRSF1, RAB2A, SSR3, TOMM34, SMAD5, B4GALT3, CKB, ERBB3, SIGMAR1, STRN3, RDH11, MYO6, TWSG1, CENPV, PITX1, DYNC1H1, IMPDH2, SF3B6, HSBP1, SEC23IP, ATL2, PPME1, MOCS2, DTD1, GOLGA5, TSG101, HNRNPA3, CTNNB1, MSH6, SCAMP3, TXN, FKBP2, CCT2, GPT2, CAVIN3, ARMC9, CGN, SAE1, TXLNA, MBIP, CLINT1, DTYMK, NPDC1, CHCHD10, TOP1MT, PSMD2, NUTF2, MID1IP1, UBAP1, ERCC3, BET1, SQSTM1, RAPH1, MARVELD1, TBCB, COA3, CDH1, SESTD1, SLC25A29, TUFM, PMEPA1, ABCA3, NDUFB6, CYP1B1, GSTM3, MFHAS1, POLDIP2, ITGB8, BCL2L2, MRPL27, RAB34, TIMM8B, SSB, OTUB1, CSNK1A1, IGBP1, ORMDL2, MAGOHB, MRPL42, HACD3, LRP11, C5orf15, GNL2, MSI2, IRX5, EIF5AL1, ATP5MF, SPINK5, POP5, POLE3, EHF, SNRPC, MZT2B, PIGM, TRAF7, AKR1C1, YWHAG, PLA2G12A, SELENOP, NDUFB11, AFF4, STMN1, CERS6, NDUFAF3, GCSH, HSP90B1, NMRK1, PLPP5, PTP4A1, SUSD2, PSMB2, RAB14, PSMD5, TMPRSS4, DESI1, MED24, SAR1B, ATF4, RPN2, GJA1, NOL3, ARPC1A, PNKD, EMC6, GLOD4, SLC25A36, C19orf53, PGRMC1, UBE2L3, PRIM2, PTK6, SETD7, ARSD, TCAF1, TMEM98, PYCR1, COX5B, CALU, ALDH9A1, HMGB3, ITGA2, MGAT4B, PDCD6, SPTBN1, FAF2, PES1, RBM42, PRKCZ, DSC2, PHF14, ALG5, POLR2L, NECTIN2, ERLEC1, SNRPA1, MTHFS, ARHGEF11, PHB1, GARIN2, ARHGEF26, FOXD1, ATF3, ITPKC, LAGE3, SH3RF1, MX1, CRIM1, APPL2, ABHD17C, MRPL3, CPNE3, MOSPD3, BCL9L, EAPP, SAV1, CHMP5, ALG3, EPDR1, CRABP2, P4HA2, SEC61A1, CD46, DPY19L1, NNMT, ETHE1, NACC1, MRPS30, RRBP1, ETS2, TMEM147, CNIH4, IGF2BP2, SNTB1, EPN2, NME1, NBL1, PKP3, RNF145, MCUR1, P4HA1, STK25, TRIM8, NMB, ID4, GPI, RAB25, HMGN3, ABCD3, TCEAL9, GOLIM4, PMF1, MCFD2, MORC4, LYPLA2, DNAJB11, LIN7C, HSPG2, LRATD1, MBOAT2, CSTPP1, WLS, FGFR2, SLC16A1, RHOC, CS, KTN1, DLST, ZDHHC5, KHDC4, RAB11B, SRF, COX5A, DPY30, NDUFA8, PACSIN2, TPD52, MRPL57, ARV1, UBE2J2, BMAL2, MCU, BUD23, IL6ST, CD59, SREK1IP1, MTUS1, DRAM1, VDAC1, TUSC3, ARL2BP, LAMB2, ANXA7, VWA1, GPRC5A, UBE2E3, HES1, CHMP2A, PSMD12, PTTG1IP, MAF1, DDIT3, SGPL1, PRDX3, TOM1L1, DVL2, PSMA1, C6orf132, COX20, PMVK, CLCA2, PON2, AGPAT2, PTGES2, ORMDL3, PLEKHA7, THEM6
Column: ADVS-12-2406624-s002.xlsx-Table_S2-Unnamed_30

Genes (229): TFCP2L1, TNNC2, HGSNAT, SFN, USP53, CAMK2D, CSDE1, DUS1L, ATF3, DSP, ZBTB43, ATOSA, TSPAN3, PLEKHA5, SLC12A7, RUNX1, YPEL3, TBC1D17, MTA1, IFI16, CANT1, TIPARP, PELI1, BHLHE40, FASN, ZBTB10, TANC2, MUC4, NARF, RAB40C, SOX9, ZC3H12A, DTX2, TRAF7, TRIB1, ST3GAL5, SMAD5, RIPK4, CMTM8, HS3ST1, RND3, B3GNT7, SEMA4B, CTHRC1, SOX11, RBL2, ANGPTL4, ITGB6, AHDC1, DDX60L, SRF, ATL2, HES1, WEE1, COL1A1, LRP10, TUFT1, ZKSCAN1, ZNF117, PPTC7, PHACTR3, PPP1R14B, BCL9L, PMEPA1, SGMS2, BATF, FAT1, MUC5B, EPHB4, CSNK1E, LDLR, SHROOM3, DPY19L1, ITPKC, USP27X, GOLPH3, EFNB2, FNBP1L, TACSTD2, FUT8, STARD10, CNKSR3, VOPP1, ADGRG1, MYC, CEACAM5, AUTS2, BCL7C, ITGA3, REL, NCKAP1, DSG2, TMEM100, CYB561, PLAT, CLDN4, EPB41L5, SEZ6L2, EGFR, PPP1R16A, SMAD1, SLC60A1, PFKFB3, PTPN12, CREBBP, DCBLD2, CXCL1, MIDN, EREG, CCL20, ZNF316, ABCC3, SPTBN1, SAV1, NDRG1, CERS6, PCSK1N, MALL, IGF2BP2, WDR45B, ZFP36L1, CXCL2, ZNRF1, NUMA1, MBNL2, EPS8, AMIGO2, PPP1R9A, SACK1H, VSTM2L, SMURF2, AHR, ROCK2, FAM13A, RASEF, KDM2A, BAIAP2L1, GADD45G, ARHGEF12, ARHGAP32, SNRNP200, EDN1, TP53BP2, DUSP6, LGALS3BP, PPP2R5A, ANKRD50, SLC44A4, KCMF1, BPIFB1, PGM2L1, PHB1, SMARCA4, ATRX, B4GALT5, MAFK, NRIP1, ZDHHC7, ERRFI1, TDRP, PPFIA1, RYBP, SPRY4, ZMIZ2, LLGL2, LRATD2, AKT1, NPLOC4, KSR1, ERBB2, PURB, OSMR, NET1, HIPK2, KIF21A, SHB, SELENBP1, TMPRSS2, GLYR1, WIPF2, PRR15L, SMAD3, WNT7B, PTGS2, GALNT6, NCOA7, CCND1, IRAK1, ACSL1, PCGF3, HOXB7, H1-0, RAPH1, CUX1, AXIN1, DENND2B, TOX3, TBL1X, PRSS22, NPEPPS, NOTCH2, PDP1, EZR, EFNA5, CX3CL1, ITGB8, RHOV, EGLN1, TP53INP2, SLFN5, BMP3, SERINC2, TRAF4, CBX4, FOXK2, FOXA1, INPP4B, DUSP8, AGRN, REPIN1, WSB1, JUP, KDM5C, PPP2R2D, MVP, LRP5, TMEM150C, MGAT4B, HSBP1L1
Column: ADVS-12-2406624-s002.xlsx-Table_S2-Unnamed_31

Genes (70): PELI1, PTGS2, UBE2Q1, NDRG1, CARM1, SOX11, CXCL8, MIDN, ERRFI1, CCDC71L, VAT1, TRIB1, MAU2, IRX3, PIM3, CAPNS1, SOX9, EPS8, FOXA1, UBE2Z, MLLT6, MIER1, BMP4, BHLHE40, ITPRIPL2, B4GALT1, DUS1L, LEPROT, TES, ABL2, MARCKS, SEC31A, TFAP2A, ARHGAP5, SLC20A1, SPON2, ID4, IER5, PUM1, RASD1, VEGFA, PTPN12, UBE2H, CTNNB1, CTNND1, ANKRD50, ENAH, AUTS2, SPIN1, YAP1, NRIP1, SAV1, MVP, DENND2B, SPAG9, TP53, CD46, PABPN1, IRF2BP2, NFKBIA, AK4, FBXL20, UBAP2, NAMPT, VEZF1, PGM2L1, UGCG, ACBD3, PIGA, PTBP1
Column: ADVS-12-2406624-s002.xlsx-Table_S2-Unnamed_32

Genes (53): LY6E, RIPK4, HES1, KRT17, IER5L, KRTCAP2, PHB1, TRIM29, KLK8, CDC42EP4, ST6GAL1, DEPP1, CHCHD1, CKS2, KRT23, PLAAT4, H1-0, PHLDA2, ITPKC, SELENBP1, DPM3, CXCL17, UQCRB, MAF1, MROH6, RHOF, PPM1G, NDRG1, H2BC12, AMOTL2, RHOV, RBM38, SOX9, SDC4, SEM1, S100A14, SLC3A2, APH1A, DHRS3, PKP3, LCN2, NRARP, CRYAB, TM4SF1, OVOL1, RND3, CMC1, SLC25A25, KLK7, EZR, EFNA1, GDF15, RBP1
Column: ADVS-12-2406624-s002.xlsx-Table_S2-Unnamed_33

Paper: PMC11831569 (part 8 of 10)
